Paper: PMC9270757
Source: Rummagene, which extracts columns of genes from supplementary tables. Genes are given as human symbols even where the study used another organism, and not in the table's order.

Column: 12935_2022_Article_2648.nxml--Gene
Caption: that play a significant role in the regulation of DNA methylation in GC (Table **2**)  Crosstalk between LncRNAs and DNA methylation of cancer-related genes in gastric cancerHOXA13SNCGEGFRPLZFCXXC4MED18ACOT7PCDH10
Genes (8): CXXC4, SNCG, HOXA13, EGFR, ACOT7, ZBTB16, PCDH10, MED18
